Paper: PMC5549695 (part 2 of 3)
Source: Rummagene, which extracts columns of genes from supplementary tables. Genes are given as human symbols even where the study used another organism, and not in the table's order.

Column: pone.0181642.s006.xlsx-Sheet2-Unnamed_4
Genes (534): AAK1, ABL1, ACAN, ACVR1, ACVR1B, ACVR2A, ACVRL1, ADAM11, ADAM9, ADCYAP1, ADRB2, AGT, AIMP1, AKAP13, AKT1, AKT3, ALK, ALPK3, ALS2, ANG, ANKK1, APC, APEX1, APOE, AR, ARAP1, ARHGEF1, ARNT, ARNT2, ATF1, ATF3, ATF4, ATF6, ATF7, AURKB, AXL, BABAM2, BATF3, BCAN, BCL10, BCL2, BCL2L1, BMP2, BMP2K, BMPR1B, BMPR2, BRAF, BRCA1, BRCA2, BRSK2, BUB1, BUB1B, C5, C6, CAMK1D, CAMK1G, CAMK2D, CAMKK1, CARD8, CASP10, CASP3, CASP8, CAV1, CCL11, CCL16, CCL17, CCL2, CCL20, CCL21, CCL3, CCL4, CCL5, CCL7, CCND1, CD14, CD163L1, CD19, CD28, CD2AP, CD34, CD3E, CD4, CD40LG, CD44, CD69, CDC42BPA, CDC42BPB, CDC42BPG, CDC7, CDK1, CDK11A, CDK11B, CDK12, CDK13, CDK14, CDK17, CDK18, CDK2, CDK20, CDK3, CDK4, CDK5, CDK6, CDK8, CDKL1, CDKL2, CEBPB, CFLAR, CHEK2, CHUK, CIT, CLK3, CNTF, COL6A3, COQ8B, CORIN, COX11, CR2, CREB1, CREB3, CREB3L1, CREB3L4, CREB5, CREBBP, CREM, CRKL, CRP, CSF1, CSF1R, CSF2, CSF3, CSK, CSNK1A1, CSNK1E, CSNK1G3, CSNK2A2, CTF1, CTNNB1, CTSS, CXCL1, CXCL10, CXCL12, CXCL2, CXCL3, CXCL5, CXCL6, CXCL8, CXCR4, CYP21A2, DAB2, DAPK2, DAPP1, DAXX, DDR2, DDX20, DIABLO, DSCAML1, DSTYK, DYRK2, DYRK4, EBI3, ECE1, EDA2R, EDN1, EFTUD2, EGF, EGFR, EGR1, EIF2AK3, EIF2AK4, ELANE, ELP2, ENG, EPHA2, EPHB4, EPO, ERBB2, ERBB3, ERCC3, ERN2, ESR1, ESR2, ETS1, ETS2, EXOSC10, F2R, FADD, FAS, FASLG, FBN1, FBXW7, FES, FGF1, FGF18, FGF2, FGF3, FGFR1, FGFR2, FGFR3, FGFR4, FLT1, FLT3, FLT3LG, FLT4, FN1, FOS, FOSB, FOSL1, FRS2, FURIN, FYN, GAK, GHRH, GPI, GRB2, GRK1, GRK3, GRK7, GSK3A, GSK3B, GTF2E2, GTF2F1, HAND1, HAND2, HES1, HEY1, HGF, HIF1A, HIPK1, HIPK2, HLF, HPN, HSP90B1, HSPA5, HUNK, ICAM1, ICAM2, IFNB1, IFNG, IGF1, IGF1R, IGF2, IGF2R, IKBKB, IL10, IL11, IL13, IL15, IL16, IL17A, IL17F, IL18, IL18BP, IL1A, IL1B, IL1R1, IL1R2, IL1RAP, IL1RAPL2, IL2, IL24, IL2RG, IL36R, IL4, IL5, IL6, IL6R, IL7, ILK, INS, INSR, INTS11, IRAK1, IRS1, IRS2, ITGA2B, ITGA5, ITGA9, ITGAM, ITGB1, ITGB2, ITGB3, ITK, JAG1, JAK2, JAK3, JUN, JUNB, JUND, KDR, KHDRBS1, KIT, KSR1, LBP, LCK, LDLR, LEP, LIF, LIMK2, LIPE, LMTK2, LMTK3, LRP1, LRPAP1, LRRK2, LTA, LTBP4, LTK, MAFB, MAFF, MAFG, MAK, MAP2K1, MAP2K3, MAP2K4, MAP2K6, MAP4K3, MAPK12, MAPK3, MAPKAPK3, MDK, MELK, MET, MIF, MKNK1, MMP10, MMP2, MMP23B, MMP3, MMP9, MOS, MSH2, MSR1, MTOR, MTREX, MUSK, MYB, MYD88, MYLK4, MYO3A, NCOR2, NEK1, NEK6, NEK8, NFATC1, NFATC2, NFE2L3, NFKBIA, NFX1, NFYC, NGF, NGFR, NKX2-5, NOD1, NODAL, NOTCH1, NOTCH2, NRG1, NTN1, NTRK1, NTRK2, NTRK3, NUAK2, OBSCN, OSM, OXSR1, PAK1, PAK4, PAK6, PASK, PBK, PCNA, PDGFA, PDGFB, PDGFRA, PDGFRB, PDPK1, PECAM1, PGF, PGK1, PHKG1, PHKG2, PIAS1, PIAS2, PIK3CG, PKN3, PLAT, PLAU, PLK4, PMCH, PML, PNCK, POLR2A, POMC, PRKCA, PRKCE, PRKCI, PRKD1, PRKD2, PRKD3, PRKG1, PRKG2, PRKX, PRL, PROX1, PRP4K, PSMB8, PTGS2, PTH, PTK2, PTK2B, PTN, PTPN13, PTPN6, PTTG1, RAC1, RAF1, RBPJ, RELN, RET, RGS19, RIPK1, RIPK4, ROBO1, ROCK1, ROCK2, ROS1, RPA2, RPS6KB2, RPS6KC1, RYK, SBK2, SCARA5, SELE, SELL, SERPINE1, SH3KBP1, SHC1, SLC29A1, SMAD1, SMAD2, SMAD3, SMAD4, SMAD5, SMAD6, SMAD7, SMAD9, SMURF2, SNRPN, SOCS2, SOCS6, SORBS1, SPP1, SQSTM1, SRC, SRP54, SST, STAB2, STAT1, STAT5A, STAT5B, STK17B, STK24, STK3, STK33, STK35, STK40, SUMO1, SYT1, TAOK1, TAP1, TBK1, TBP, TEF, TEK, TF, TGFA, TGFB1, TGFB2, TGFB3, THBS1, THBS2, THPO, THY1, TIE1, TIMP1, TLK2, TLR2, TLR4, TMPRSS13, TMPRSS2, TMPRSS3, TMPRSS4, TMPRSS5, TNC, TNF, TNFRSF10B, TNFRSF11A, TNFRSF11B, TNFRSF14, TNFRSF19, TNFSF10, TNFSF11, TNFSF13B, TNFSF15, TNIK, TNK1, TNN, TNR, TNS2, TP53, TP53RK, TRADD, TRPM6, TSC2, TSSK4, TTBK2, TYR, UHMK1, ULK4, VAV1, VAV2, VAV3, VCAN, VEGFD, VIP, VRK1, VWF, WEE2, WNK1, WNK2, XIAP, YES1, ZAP70

Column: pone.0181642.s006.xlsx-Sheet2-Unnamed_5
Genes (1230): A2M, ABCA1, ABCA2, ABCA3, ABCA5, ABCA8, ABCA9, ABCB10, ABCB6, ABCB8, ABCC4, ABCD1, ABCD2, ABCD4, ABCE1, ABCF2, ABCG1, ABCG8, ABI1, ABI2, ABI3, ABL1, ABL2, ACE, ACHE, ACLY, ACOT7, ACTA1, ACTN1, ACTN2, ACTN3, ACTN4, ACVR1, ACVRL1, ADAMTSL1, ADCYAP1, ADGRL1, ADIPOQ, ADIPOR1, ADRM1, AFDN, AGT, AHSG, AKT1, ALB, ALPK3, ALS2, AMOT, AMPH, ANG, ANK1, ANK3, ANXA6, AP1B1, AP2A1, AP2A2, AP2B1, AP2M1, APAF1, APBB1, APBB2, APC, APCS, APOA1, APOA2, APOA4, APOA5, APOB, APOBR, APOC3, APOD, APOF, APOL1, APOL4, APOM, APP, APPBP2, ARAF, ARAP1, ARF3, ARHGAP10, ARHGAP15, ARHGAP20, ARHGAP21, ARHGAP26, ARHGAP32, ARHGAP42, ARHGAP5, ARPC4, ASAP1, ASAP2, ASCL1, ATP2A2, ATP5F1B, AXL, BACE1, BARD1, BCAR1, BCHE, BCL2, BCR, BIN2, BIN3, BIRC2, BIRC3, BMP8B, BMPR1B, BOLL, BORCS8-MEF2B, BPIFA2, BPIFB2, BPIFB3, BRAF, BRCA1, BTK, BZW1, C1QB, C1QBP, C5, C8B, CACNA1A, CACNA1B, CACNA1C, CACNA1D, CACNA1E, CACNA1F, CACNA1H, CACNA1I, CACNA1S, CACNA2D1, CACNB1, CACNB3, CACNG2, CACNG7, CACNG8, CADM1, CADM3, CADM4, CADPS2, CALR, CAPZA1, CAPZA2, CAPZB, CARD16, CARD18, CARM1, CASK, CASP1, CASP10, CASP12, CASP14, CASP2, CASP3, CASP4, CASP5, CASP6, CASP7, CASP8, CASP9, CASQ2, CBL, CBLB, CCL19, CCL2, CCL3, CCL4, CCL7, CCN2, CCNE2, CCT2, CCT3, CCT4, CCT5, CCT6A, CCT6B, CCT7, CCT8, CCT8L2, CD14, CD19, CD1A, CD1D, CD2, CD22, CD226, CD24, CD244, CD28, CD34, CD36, CD3E, CD4, CD40, CD44, CD48, CD5, CD55, CD58, CD59, CD68, CD69, CD7, CD74, CD80, CD83, CD86, CD8A, CD8B, CD96, CDC42, CDC42BPA, CDC42BPB, CDH1, CDH2, CDK5R1, CELF2, CELF5, CES1, CETP, CFB, CFLAR, CGN, CGNL1, CH25H, CHKA, CHN1, CHRNA2, CHRNA4, CHRNA6, CHRNB2, CHRNB3, CHRNE, CHRNG, CHUK, CLINT1, CLTCL1, CNGA2, CNTF, COG2, COPB1, COPS5, CP, CPEB1, CPSF6, CR2, CREB1, CREBBP, CRH, CRK, CRKL, CSF1, CSF1R, CSK, CSNK2A1, CSTF2, CTNNA1, CTNNA3, CTNNAL1, CTNNB1, CTNND2, CTSB, CTSL, CTTN, CX3CL1, CXCL12, CXCL13, CXCL2, CXCL3, CXCR4, CYFIP1, CYLD, DAB1, DAB2, DAXX, DBN1, DBNL, DCC, DDIT3, DDR1, DDR2, DLG4, DLGAP3, DMD, DMPK, DNAH11, DNAJC10, DNM1, DNM1L, DNM2, DNMBP, DPH5, DST, DYNC1H1, DYNC1I1, DYNLL2, ECPAS, EDEM1, EDN1, EEF1A1, EEF1A2, EEF2, EFEMP1, EFHC1, EFNA1, EFNA2, EFNA4, EFNB1, EFNB2, EFS, EFTUD2, EGF, EGFR, EIF1AX, EIF2B1, EIF2B5, EIF2S1, EIF2S2, EIF2S3, EIF3E, EIF4B, EIF4G1, EIF4G2, EIF4G3, EIF5, EIF5A, EIF5A2, EIF5B, ELAVL4, ELF3, ELP3, EMG1, ENAH, ENO1, EP300, EPB41, EPB41L2, EPB41L3, EPB42, EPHA2, EPHA5, EPHA8, EPHB4, EPHB6, EPN1, EPN2, EPN3, EPS15, EPS15L1, ERBB2, ERBB3, ERO1B, ESAM, ESPN, ESR1, ESR2, ETF1, ETV6, EWSR1, EXOSC2, EXOSC4, EXOSC8, EXOSC9, EZR, F2R, FABP1, FABP6, FADD, FARP2, FASLG, FBLIM1, FBLN1, FBN1, FCGR3A, FERMT1, FERMT3, FES, FEZ1, FGB, FGF2, FGFR2, FGFR3, FGFR4, FGR, FLNA, FLT1, FLT3, FMR1, FNBP1L, FOS, FRK, FSCN1, FSCN2, FURIN, FXR1, FYB1, FYN, G3BP2, GAB1, GAB3, GABBR2, GAK, GALM, GAS1, GAS7, GBE1, GC, GCNT2, GFAP, GFI1B, GFRA2, GGA1, GGA2, GGA3, GHRH, GLA, GLI1, GLIS2, GLRA2, GNA11, GPC3, GRAP2, GRAPL, GRB2, GRIA1, GRIA2, GRIA3, GRIA4, GRID1, GRID2, GRIK1, GRIK2, GRIK3, GRIK4, GRIK5, GRIN1, GRIN2A, GRIN2B, GRIN2C, GRIN2D, GRIN3A, GRK3, GRP, GSK3A, GSK3B, GSN, GTF2A1, GTF2B, GUCY2D, HAND1, HAND2, HAPLN3, HBEGF, HBS1L, HCCS, HCK, HCN4, HDAC1, HDAC2, HDAC3, HDAC4, HDAC5, HDAC6, HDAC9, HIP1, HIP1R, HLA-A, HLA-B, HLA-C, HLA-DMA, HLA-DOA, HLA-DOB, HLA-DPA1, HLA-DPB1, HLA-DQA1, HLA-DQA2, HLA-DQB1, HLA-DQB2, HLA-DRA, HLA-DRB3, HLA-DRB4, HLA-E, HNF4A, HNRNPA0, HNRNPC, HNRNPCL1, HNRNPD, HNRNPH1, HNRNPH3, HNRNPLL, HSP90B1, HSPG2, HTT, ICAM1, IDE, IFNG, IFT38, IGF1, IGF1R, IGF2, IGSF1, IKBKB, IKBKG, IL10, IL12B, IL17A, IL1A, IL1B, IL23A, IL4, IL5, IL6, IL6R, IL7, IL7R, ILK, IMMT, INPP5D, INS, INSR, INSRR, IPO5, IQGAP1, IQGAP2, IRAK1, IRF4, IRS1, IRS2, ITGAL, ITGAM, ITGB2, ITGB3, ITPR1, ITPR3, JAK1, JAK2, JAK3, JUN, JUP, KAT5, KCNA10, KCNA2, KCNA3, KCNA5, KCNB2, KCNC1, KCNC2, KCND1, KCNF1, KCNG2, KCNH1, KCNH2, KCNN4, KCNQ3, KCNS2, KCNV1, KIF5B, KIR2DL1, KIR2DL4, KIR3DL3, KIT, KMT2A, KRAS, LAIR1, LAMP2, LARP4B, LARP7, LAT, LCAT, LCK, LCP1, LDLR, LEP, LGALS4, LGMN, LIMA1, LIMK1, LIPC, LIPE, LMAN1, LPA, LPL, LPXN, LRP1, LRP10, LRP1B, LRP2, LRP6, LRP8, LRPPRC, LSM5, LSR, LTBP4, LTK, LYN, MACF1, MALT1, MAN2A2, MAN2B1, MAN2B2, MAP1S, MAP2, MAP2K1, MAP2K3, MAP2K4, MAP2K6, MAP3K1, MAP3K11, MAP3K4, MAPK1, MAPK3, MAPK7, MAPKAPK5, MAPT, MARCKS, MARF1, MATK, MBNL1, MBP, MBTPS1, MCAM, MCM2, MCM3, MCM4, MCM6, MCM7, MDM2, MED1, MED12, MEF2A, MEF2D, MERTK, MET, METAP2, MGAT1, MGAT2, MGAT3, MGAT5, MICA, MIF, MKNK1, MLLT10, MMP2, MMP9, MPIG6B, MPL, MRAS, MRPL12, MRPS12, MRPS16, MRTO4, MS4A1, MS4A6E, MSN, MSR1, MSX1, MTHFR, MTMR1, MTOR, MTTP, MUSK, MYBPC1, MYBPC2, MYBPC3, MYC, MYCL, MYD88, MYF5, MYF6, MYH1, MYH10, MYH11, MYH13, MYH14, MYH15, MYH2, MYH3, MYH4, MYH6, MYH7, MYH7B, MYH8, MYH9, MYL1, MYL11, MYL12A, MYL2, MYL3, MYL4, MYL5, MYL6, MYL6B, MYL7, MYL9, MYO10, MYO15A, MYO18A, MYO18B, MYO19, MYO1A, MYO1B, MYO1C, MYO1D, MYO1E, MYO1F, MYO1G, MYO1H, MYO3A, MYO3B, MYO5A, MYO5B, MYO5C, MYO6, MYO7A, MYO9A, MYO9B, MYOC, MYOD1, MYOG, N4BP2, NAT10, NAXE, NCAN, NCK1, NCK2, NCOA1, NCOA2, NCOA3, NCOR1, NCOR2, NCR1, NEB, NEBL, NECTIN1, NECTIN3, NECTIN4, NEDD1, NEDD9, NEFM, NEMF, NFKB1, NFKB2, NFKBIA, NFKBIB, NFKBIE, NGEF, NGF, NHP2, NKX2-5, NLRC4, NME1, NME1-NME2, NME3, NME6, NOD1, NOD2, NOS2, NPAS3, NPHP1, NPHS2, NPPA, NPR1, NR1H3, NRAS, NRG1, NRP2, NUCB1, NUCLEOLIN, NUFIP2, NXF1, OBSCN, OLR1, OPHN1, P3H4, PACSIN3, PAIP1, PAK1, PAK6, PALS1, PAPLN, PARN, PATZ1, PCBP2, PCNA, PDCD5, PDCD6IP, PDE10A, PDE11A, PDE1A, PDE1B, PDE1C, PDE2A, PDE3A, PDE3B, PDE4A, PDE4B, PDE4C, PDE4D, PDE5A, PDE6A, PDE6B, PDE6C, PDE7A, PDE8A, PDE8B, PDE9A, PDGFRA, PDGFRB, PDIA3, PDLIM5, PDPK1, PEPD, PEX13, PF4, PICK1, PIDD1, PIK3R1, PIR, PITPNM1, PITPNM2, PITPNM3, PKD2, PKN2, PKNOX2, PKP1, PKP2, PKP3, PKP4, PLA2G7, PLAG1, PLAGL1, PLAGL2, PLAU, PLCG1, PLCG2, PLD1, PLG, PLK1, PLS1, PLS3, PLTP, PMCH, POLR1A, POLR1B, POLR2E, POLR2I, POLR2L, POLR3A, POLR3H, POMC, PON1, PON2, PON3, PPARD, PPP6C, PRAG1, PRKCA, PRKCB, PRKCD, PRKCE, PRKCSH, PRL, PRNP, PRODH2, PSAP, PSEN1, PSIP1, PSMA2, PSMA3, PSMA4, PSMA5, PSMA6, PSMA7, PSMA8, PSMB1, PSMB10, PSMB11, PSMB2, PSMB3, PSMB4, PSMB5, PSMB6, PSMB7, PSMB8, PSMB9, PSMC1, PSMC2, PSMC3, PSMC4, PSMC5, PSMC6, PSMD1, PSMD10, PSMD11, PSMD12, PSMD13, PSMD14, PSMD2, PSMD3, PSMD4, PSMD5, PSMD6, PSMD7, PSMD8, PSMD9, PSME1, PSME2, PSME3, PSTPIP1, PTGS1, PTK2, PTN, PTPN11, PTPN12, PTPN14, PTPN6, PTPRC, PTPRD, PTPRG, PTPRK, PTPRO, PTPRS, PTPRU, PUF60, PYCARD, PYDC1, RAB13, RAB1A, RAB1B, RAB3A, RAB3B, RAB3C, RAB3D, RAB41, RAB4A, RAB5A, RAB5B, RAB5C, RAB6A, RAB6B, RAB6C, RAB8A, RAB8B, RAB9B, RAC2, RAD51, RAD51C, RAF1, RALA, RALGDS, RALY, RAN, RAP1A, RAP1B, RAP2A, RAP2B, RAP2C, RAPGEF1, RAPGEF2, RAPGEF3, RASA1, RASGRP1, RASGRP2, RASIP1, RB1CC1, RBBP7, RBM18, RBM28, RBM39, RBM4B, RBM5, RBM8A, RBMXL2, RCN2, RDX, REL, RELA, RELB, RELN, REN, RFC1, RFC2, RFC3, RFC4, RGL2, RGL3, RGS12, RHEB, RHEBL1, RHOA, RIN1, RIN2, RIPK1, RIPK2, ROCK1, ROCK2, ROS1, RPL10L, RPL15, RPL19, RPL3, RPL4, RPL5, RPL8, RPLP0, RPLP1, RPS13, RPS19, RPS23, RPS24, RPS29, RPS3A, RPS4Y1, RPS6, RPS6KA1, RPS8, RRAS, RTN4R, RUNX1, RUVBL2, RYK, RYR1, RYR3, S100A8, SAA1, SAP18, SART3, SBDS, SCARB1, SCG2, SDC2, SEC61A1, SEC61A2, SELE, SERPINC1, SERPINE1, SERPINH1, SETD1A, SFPQ, SH2B3, SH2D3C, SH3GL1, SH3GL2, SH3GL3, SH3GLB1, SH3KBP1, SH3RF1, SH3YL1, SHC1, SHROOM1, SHROOM2, SIGLEC6, SIK1, SIN3A, SIN3B, SLC1A3, SLC24A2, SLC2A1, SLC5A12, SLC8A1, SLC8B1, SLIT2, SMAD1, SMAD2, SMAD3, SMAD4, SMAD5, SMURF2, SNAP91, SNRPD3, SNRPE, SNRPF, SNRPG, SNU13, SNX4, SOD3, SORBS1, SORBS2, SORBS3, SORL1, SORT1, SOS1, SOS2, SP1, SPON2, SPP1, SPTA1, SPTB, SPTBN2, SRC, SRF, SRPK1, SRSF10, SRSF4, SRSF5, SST, ST6GAL2, STAM, STAM2, STAP1, STAT1, STAT3, STOM, STON1-GTF2A1L, STON2, SUDS3, SUFU, SVIL, SYK, SYN2, SYNE1, SYNE2, SYNJ1, SYNJ2, SYNPO, SYT1, SYT5, TARDBP, TBP, TBPL1, TBPL2, TBX20, TCF12, TCF3, TCF4, TCP1, TEAD1, TF, TGFA, TGFB1, TGFB1I1, TGFB2, TGFBR2, TGM2, TGM4, TGM5, THBS2, TIA1, TIAL1, TIAM1, TIMM10, TIMM17A, TIMM17B, TIMM22, TIMM44, TIMM50, TJP1, TLN1, TLN2, TLR2, TLR6, TLX3, TMEM25, TNF, TNFRSF11A, TNFRSF11B, TNFRSF1A, TNFRSF1B, TNFRSF21, TNFSF10, TNK1, TOMM20, TOMM20L, TOMM22, TOMM40L, TOMM7, TOMM70, TP53, TP53BP2, TP53RK, TP63, TPM1, TRADD, TRAF1, TREM1, TREML1, TREML2, TRIP10, TRMT1, TRPC3, TRPC5, TRPM7, TRPV2, TRPV4, TSEN2, TTBK2, TTR, TYK2, TYROBP, U2AF1, U2AF1L4, UBE3A, UCN2, USP14, UTRN, UTS2, UTS2R, VASP, VAV1, VAV2, VAV3, VCAM1, VCL, VDAC1, VDAC2, VDAC3, VEGFA, VGLL2, VLDLR, VTN, WAS, WASL, WEE2, WIF1, WTIP, WWP2, XPO1, XRCC6, YES1, YY1, ZAP70, ZBTB32, ZBTB7B, ZCRB1, ZFYVE1, ZNF202, ZNF281, ZNF345, ZNF408, ZNF621, ZNF652

Column: pone.0181642.s006.xlsx-Sheet2-Unnamed_6
Genes (180): ABL1, ACVR1, ADCYAP1, AGT, AKT1, ALPK3, ALS2, ANG, APC, ARAP1, AXL, BMPR1B, BRAF, BRCA1, C5, CASP10, CASP3, CCL2, CCL3, CCL4, CCL7, CD14, CD19, CD28, CD3E, CD4, CD44, CD69, CDC42BPA, CDC42BPB, CFLAR, CHUK, CNTF, CR2, CREB1, CREBBP, CRKL, CSF1, CSF1R, CSK, CTNNB1, CXCL12, CXCL2, CXCL3, CXCR4, DAB2, DAXX, DDR2, EDN1, EFTUD2, EGF, EGFR, EPHA2, EPHB4, ERBB2, ERBB3, ESR1, ESR2, F2R, FADD, FASLG, FBN1, FES, FGF2, FGFR2, FGFR3, FGFR4, FLT1, FLT3, FOS, FURIN, FYN, GAK, GHRH, GRB2, GRK3, GSK3A, GSK3B, HAND1, HAND2, HSP90B1, ICAM1, IFNG, IGF1, IGF1R, IGF2, IKBKB, IL10, IL17A, IL1A, IL1B, IL4, IL5, IL6, IL6R, IL7, ILK, INS, INSR, IRAK1, IRS1, IRS2, ITGAM, ITGB3, JAK2, JAK3, JUN, KIT, LCK, LDLR, LEP, LIPE, LRP1, LTBP4, LTK, MAP2K1, MAP2K3, MAP2K4, MAP2K6, MAPKAPK5, MATK, MET, MIF, MKNK1, MMP2, MMP9, MSR1, MTOR, MUSK, MYD88, MYO3A, PLAU, PMCH, PRKCA, PRKCE, PRL, PSMB8, PTK2, PTPN6, RAF1, RELN, RIPK1, ROCK1, ROCK2, ROS1, SELE, SERPINE1, SH3KBP1, SHC1, SMAD1, SMAD2, SMAD3, SMAD4, SMAD5, SMURF2, SPP1, SRC, SST, STAT1, SYT1, TBP, TF, TGFA, TGFB2, THBS2, TNF, TNFRSF11A, TNFRSF11B, TNFSF10, TNK1, TP53, TP53RK, TRADD, TTBK2, VAV1, VAV2, VAV3, WEE2, YES1, ZAP70

Column: pone.0181642.s006.xlsx-Sheet2-Unnamed_8
Genes (181): ABL1, ACVR1, ADCYAP1, AGT, AKT1, ALPK3, ALS2, ANG, APC, ARAP1, AXL, BMPR1B, BRAF, BRCA1, C5, CASP10, CASP3, CCL2, CCL3, CCL4, CCL7, CD14, CD19, CD28, CD3E, CD4, CD44, CD69, CDC42BPA, CDC42BPB, CFLAR, CHUK, CNTF, CR2, CREB1, CREBBP, CRKL, CSF1, CSF1R, CSK, CTNNB1, CXCL12, CXCL2, CXCL3, CXCR4, DAB2, DAXX, DDR2, EDN1, EFTUD2, EGF, EGFR, EPHA2, EPHB4, ERBB2, ERBB3, ESR1, ESR2, F2R, FADD, FASLG, FBN1, FES, FGF2, FGFR2, FGFR3, FGFR4, FLT1, FLT3, FOS, FURIN, FYN, GAK, GHRH, GRB2, GRK3, GSK3A, GSK3B, HAND1, HAND2, HSP90B1, ICAM1, IFNG, IGF1, IGF1R, IGF2, IKBKB, IL10, IL17A, IL1A, IL1B, IL4, IL5, IL6, IL6R, IL7, ILK, INS, INSR, IRAK1, IRS1, IRS2, ITGAM, ITGB3, JAK2, JAK3, JUN, KIT, LCK, LDLR, LEP, LIPE, LRP1, LTBP4, LTK, MAP2K1, MAP2K3, MAP2K4, MAP2K6, MAPKAPK5, MATK, MET, MIF, MKNK1, MMP2, MMP9, MSR1, MTOR, MUSK, MYD88, MYO3A, PLAU, PMCH, PRKCA, PRKCE, PRL, PSMB8, PTK2, PTPN6, RAF1, RELN, RIPK1, ROCK1, ROCK2, ROS1, SELE, SERPINE1, SH3KBP1, SHC1, SMAD1, SMAD2, SMAD3, SMAD4, SMAD5, SMURF2, SPP1, SRC, SST, STAT1, SYT1, TBP, TF, TGFA, TGFB1, TGFB2, THBS2, TNF, TNFRSF11A, TNFRSF11B, TNFSF10, TNK1, TP53, TP53RK, TRADD, TTBK2, VAV1, VAV2, VAV3, WEE2, YES1, ZAP70

Column: pone.0181642.s006.xlsx-Sheet2-Unnamed_9
Genes (876): AACS, AAK1, AATF, ABI2, ABL1, ACACB, ACAD8, ACAD9, ACADL, ACADM, ACADS, ACADSB, ACAT1, ACAT2, ACSF2, ACSS1, ACSS2, ACTA1, ACTB, ACVR1, ACVR1B, ACVR1C, ACVR2A, ACVR2B, ACVRL1, ADAM10, ADCK1, ADCK2, ADCK5, AFG2A, AFG2B, AFG3L2, AGAP1, AGAP2, AGAP3, AGK, AKT1, AKT2, AKT3, ALDOB, ALPK1, ALPK2, ALPK3, ALS2, AMHR2, AMY2B, ANG, ANKK1, ANKRD27, AP1M1, AP1M2, AP2A2, AP2M1, APAF1, APBB1, APBB2, APC, APOA1, APOA4, APOB, APOE, APP, AR, ARAF, ARAP1, ARF1, ARF3, ARF4, ARF5, ARHGEF2, ARL14, ARL4A, ARL4C, ARL8B, ASAH1, ATAD1, ATAD2B, ATG4A, ATG4C, ATG4D, ATIC, ATM, ATP12A, ATP6V0D1, ATR, AUH, AURKA, AURKB, AURKC, AVPR1B, AZGP1, B2M, BCAM, BCHE, BCKDHA, BCKDHB, BCR, BIRC5, BMP2K, BMPR1A, BMPR1B, BMPR2, BRAF, BRSK1, BRSK2, BUB1, BUB1B, C2CD5, CAD, CADPS, CADPS2, CALM1, CAMK1, CAMK1D, CAMK1G, CAMK2A, CAMK2B, CAMK2D, CAMK2G, CAMK2N1, CAMK4, CAMKK1, CAMKK2, CAMKV, CAP1, CASK, CASP3, CASP6, CASP7, CASP8, CBR4, CBS, CCDC88A, CCL19, CCNG1, CD14, CD1A, CD1D, CD24, CD2AP, CD36, CD38, CD3E, CD4, CD40, CD48, CD53, CD63, CD68, CD74, CD79A, CD79B, CD83, CD86, CDC27, CDC42, CDC42BPA, CDC42BPB, CDC42BPG, CDC7, CDH2, CDK1, CDK10, CDK11A, CDK11B, CDK12, CDK13, CDK14, CDK15, CDK16, CDK17, CDK18, CDK19, CDK2, CDK20, CDK3, CDK4, CDK5, CDK5R1, CDK5RAP2, CDK6, CDK7, CDK8, CDK9, CDKL1, CDKL2, CDKL3, CDKL4, CDKL5, CDO1, CEP290, CEP70, CERKL, CGN, CHEK1, CHEK2, CHID1, CHIT1, CHKA, CHMP4A, CHUK, CILK1, CIT, CLASP1, CLASP2, CLINT1, CLIP1, CLK1, CLK2, CLK3, CLK4, CLTA, CLTB, CLTC, CLTCL1, CLYBL, CNDP1, CNR2, CNTFR, COL25A1, COPB1, COQ8B, CPNE3, CREBBP, CRHR1, CRKL, CSF1R, CSK, CSNK1A1, CSNK1A1L, CSNK1D, CSNK1E, CSNK1G1, CSNK1G2, CSNK1G3, CSNK2A1, CSNK2A2, CTBS, CTNNA1, CTNNA3, CTNNB1, CTSA, CTSC, CTTN, CUTA, CXCR4, CYB5B, CYP17A1, DAB1, DAPK1, DAPK2, DAPK3, DAPP1, DBN1, DBNL, DBT, DCLK1, DCLK2, DCLK3, DCX, DGKB, DGKI, DGKK, DHODH, DLAT, DMPK, DNAJC6, DNM1, DNM2, DOC2A, DOC2B, DOK1, DOK2, DPYSL2, DSTYK, DUS4L, DYNC1I1, DYRK1A, DYRK1B, DYRK2, DYRK3, DYRK4, ECHDC2, ECHDC3, ECHS1, EEA1, EEF2K, EGFR, EIF2AK1, EIF2AK2, EIF2AK3, EIF2AK4, EIF2B5, ENO2, EPHA1, EPM2A, EPN1, EPN2, EPN3, EPS15, ERN1, ERN2, ESPN, ESR1, ETFDH, EVL, FAS, FCGRT, FCN2, FEZ1, FGR, FIGN, FIGNL1, FUCA1, FYN, GAA, GAB1, GAB2, GABARAP, GABRA1, GALC, GALK1, GAP43, GART, GBA2, GBA3, GCDH, GFAP, GFM1, GFRA1, GFRA2, GFRA3, GLB1, GLDC, GOSR1, GOSR2, GRB2, GRIA2, GRIN2B, GRK1, GRK2, GRK3, GRK4, GRK5, GRK6, GRK7, GRPEL1, GRPEL2, GSK3A, GSK3B, GUSB, HAAO, HADHA, HAL, HASPIN, HDAC6, HEXA, HEXB, HFE, HIP1, HIPK1, HIPK2, HIPK3, HIPK4, HLA-A, HLA-B, HLA-DMA, HLA-DMB, HLA-DOA, HLA-DOB, HLA-DPA1, HLA-DPB1, HLA-DQA1, HLA-DQA2, HLA-DQB1, HLA-DQB2, HLA-DRB1, HLA-DRB3, HLA-DRB4, HLA-DRB5, HLA-E, HLA-F, HLA-G, HLCS, HMGCL, HMGCLL1, HOOK1, HOOK2, HOOK3, HPSE, HRAS, HSD17B10, HSD17B8, HSPA8, HTRA2, HTT, HUNK, IDUA, IGF2R, IKBKB, IKBKE, ILK, INA, INPP5A, INPP5E, IRAK1, IRAK2, IRAK3, IRAK4, ITGB3, IVD, JAK1, JAK3, KALRN, KATNAL1, KATNB1, KIF1B, KIF5B, KLC3, KRT1, KRT18, KSR1, KSR2, KYNU, LAPTM5, LATS1, LATS2, LCK, LCT, LDLR, LIMK1, LIMK2, LMNB1, LMTK1, LMTK2, LMTK3, LONP2, LRP1, LRP1B, LRP6, LRP8, LRRK1, LSM7, LY75, LYN, MACF1, MANBA, MAP1A, MAP1B, MAP1S, MAP2, MAP2K1, MAP2K2, MAP2K3, MAP2K4, MAP2K5, MAP2K6, MAP2K7, MAP3K1, MAP3K10, MAP3K11, MAP3K12, MAP3K13, MAP3K14, MAP3K15, MAP3K19, MAP3K2, MAP3K20, MAP3K3, MAP3K4, MAP3K5, MAP3K6, MAP3K7, MAP3K8, MAP3K9, MAP4, MAP4K1, MAP4K2, MAP4K3, MAP4K4, MAP4K5, MAPK1, MAPK10, MAPK11, MAPK12, MAPK13, MAPK14, MAPK15, MAPK3, MAPK4, MAPK6, MAPK7, MAPK8, MAPK8IP1, MAPK9, MAPKAPK2, MAPKAPK3, MAPKAPK5, MAPRE1, MAPRE2, MAPRE3, MARK1, MARK2, MARK3, MARK4, MAST1, MAST2, MAST3, MAST4, MASTL, MBP, MCCC2, MCEE, MELK, MGLL, MICA, MICB, MINK1, MKNK1, MKNK2, MLPH, MMAA, MMRN1, MMUT, MOS, MPO, MR1, MSN, MTHFD2, MTIF2, MTOR, MTX1, MYL4, MYLK, MYLK2, MYLK3, MYLK4, MYO3A, MYO3B, MYO5A, MYO6, MYOC, NAPA, NCALD, NCAN, NCK1, NCK2, NDE1, NDUFS2, NDUFS8, NEFH, NEFL, NEFM, NEIL2, NEK1, NEK10, NEK11, NEK2, NEK3, NEK4, NEK5, NEK6, NEK7, NEK8, NEK9, NES, NEU1, NEUROD2, NLK, NLRP1, NLRP12, NOD1, NOS1, NOS3, NPC1, NRCAM, NRK, NUAK1, NUAK2, NVL, OAT, OBSCN, ODF1, OGT, OXCT1, OXCT2, OXSM, OXSR1, PAFAH1B1, PAK1, PAK2, PAK3, PAK5, PAK6, PARK7, PASK, PBK, PC, PCCA, PCCB, PCK1, PCLO, PCNA, PDGFB, PDHX, PDIK1L, PDPK1, PEX1, PEX6, PHF1, PHKG1, PHKG2, PICALM, PIK3C2A, PIK3R4, PIM1, PIM2, PIM3, PIN1, PINK1, PKLR, PKMYT1, PKN1, PKN2, PKN3, PLCB2, PLCG2, PLK1, PLK2, PLK3, PLK4, PLK5, PNCK, POLB, PORCN, PPAT, PPP2CA, PPP5C, PRF1, PRKAA1, PRKAA2, PRKACA, PRKACB, PRKACG, PRKCA, PRKCB, PRKCD, PRKCE, PRKCG, PRKCH, PRKCI, PRKCQ, PRKCZ, PRKD1, PRKD2, PRKD3, PRKDC, PRKG1, PRKG2, PRKN, PRKX, PRNP, PRP4K, PSAP, PSEN1, PSEN2, PSKH1, PSKH2, PSMC2, PSMC3, PTEN, PTK2, PTK2B, PTK6, PTPA, PTPN11, PTPN6, PTPN9, PTPRC, PTPRK, RAB35, RAET1E, RAET1G, RAET1L, RAF1, RASA1, RASGRP1, RB1, RELT, REXO2, RHOA, RIOK1, RIOK2, RIOK3, RIPK1, RIPK2, RIPK3, RIPK4, RNASE2, ROCK1, ROCK2, RPH3A, RPS6KA1, RPS6KA2, RPS6KA3, RPS6KA5, RPS6KA6, RPS6KB2, RPS6KC1, RPS6KL1, RSKR, S100B, SBK1, SBK2, SCARB1, SDHA, SDS, SFTPD, SGK1, SGK2, SGK3, SHC1, SIAE, SIGLEC6, SIK1, SIK2, SIK3, SLA2, SLC12A2, SLC12A3, SLC12A4, SLC12A5, SLC12A6, SLC6A1, SLK, SMG1, SMPD1, SNAP91, SNCAIP, SNCB, SNRK, SOD1, SPAST, SPEG, SPG7, SPHK1, SPTB, SRC, SRPK1, SRPK2, SRPK3, STAR, STAU1, STK10, STK11, STK16, STK17A, STK17B, STK24, STK25, STK26, STK3, STK31, STK32A, STK32B, STK32C, STK33, STK35, STK36, STK38, STK38L, STK4, STK40, STUB1, STX1A, STXBP1, SUCLG2, SUGCT, SYK, SYN1, SYNJ1, SYT1, SYT10, SYT12, SYT17, SYT2, SYT3, SYT4, SYT5, SYT6, SYT7, SYT9, SYTL1, SYTL4, TAOK1, TAOK2, TAOK3, TARDBP, TBK1, TESK1, TESK2, TGFB1, TGFBR1, TGFBR2, TH, THBS3, THY1, TLK1, TLK2, TLN2, TNFRSF8, TNIK, TNS1, TNS2, TNS3, TNS4, TP53RK, TRA, TRAF6, TRIO, TRPM6, TRPM7, TSSK2, TSSK3, TSSK4, TSSK6, TTBK2, TTK, TTN, TUBA4A, TUBB, TUBB2A, TUBB2B, TUBB3, TUBGCP5, TUBGCP6, UBE2L3, UBQLN1, UGCG, UHMK1, ULBP1, ULBP2, ULBP3, ULK1, ULK2, ULK3, ULK4, UMOD, USO1, UXT, VAMP2, VAMP3, VAPA, VAV1, VAV2, VAV3, VCP, VIM, VLDLR, VPS4A, VPS4B, VRK1, VRK2, VRK3, WEE1, WEE2, WIPF1, WNK1, WNK2, WNK3, WNK4, WNT3, WNT9B, YME1L1, YWHAB, YWHAZ

Column: pone.0181642.s006.xlsx-Sheet2-Unnamed_10; pone.0181642.s006.xlsx-Sheet2-Unnamed_12
Genes (62): ABL1, ACVR1, AKT1, ALPK3, ALS2, ANG, APC, ARAP1, BMPR1B, BRAF, CASP3, CD14, CD3E, CD4, CDC42BPA, CDC42BPB, CHUK, CREBBP, CRKL, CSF1R, CSK, CTNNB1, CXCR4, ESR1, FYN, GRB2, GRK3, GSK3A, GSK3B, IKBKB, ILK, IRAK1, ITGB3, JAK3, LCK, LDLR, MAP2K1, MAP2K3, MAP2K4, MAP2K6, MAPKAPK5, MKNK1, MTOR, PRKCA, PRKCE, PTK2, PTPN6, RAF1, RIPK1, ROCK1, ROCK2, SHC1, SRC, SYT1, TGFB1, TNF, TP53RK, TTBK2, VAV1, VAV2, VAV3, WEE2

Column: pone.0181642.s006.xlsx-Sheet2-Unnamed_13
Genes (579): AAK1, ACVR1, ACVR1B, ACVR1C, ACVR2A, ACVR2B, ACVRL1, ADCK1, ADCK2, ADCK5, AKT1, AKT2, AKT3, ALDH2, ALPK1, ALPK2, ALPK3, ALS2, AMD1, AMHR2, AMPH, ANG, ANKK1, AP1B1, APC, APC2, APEH, APP, ARAF, ARVCF, ATM, ATOX1, ATP2C1, ATP2C2, ATP5PF, ATP7B, ATR, AURKA, AURKB, AURKC, BCL2, BMP2K, BMPR1A, BMPR1B, BMPR2, BNIP3, BORCS8-MEF2B, BRAF, BRSK1, BRSK2, BSN, BUB1, BUB1B, CADPS, CADPS2, CALM1, CAMK1, CAMK1D, CAMK2A, CAMK2B, CAMK2D, CAMK2G, CAMK4, CAMKK1, CAMKK2, CAMKV, CAT, CCS, CDC42BPA, CDC42BPB, CDC42BPG, CDC7, CDH2, CDK1, CDK10, CDK11A, CDK11B, CDK12, CDK13, CDK14, CDK15, CDK16, CDK17, CDK18, CDK19, CDK2, CDK20, CDK3, CDK4, CDK5, CDK6, CDK7, CDK8, CDK9, CDKL1, CDKL2, CDKL3, CDKL4, CDKL5, CFL1, CHEK1, CHEK2, CHUK, CILK1, CIT, CLASP1, CLASP2, CLK1, CLK2, CLK3, CLK4, COQ8B, COX17, CP, CPNE1, CPQ, CSF1, CSF2, CSNK1A1, CSNK1A1L, CSNK1D, CSNK1E, CSNK1G1, CSNK1G2, CSNK1G3, CSNK2A1, CSNK2A2, CTNNB1, CUBN, CYCS, CYGB, CYP17A1, DAPK2, DAPK3, DAXX, DCLK1, DCLK2, DCLK3, DLG1, DLG3, DLG4, DMPK, DOC2A, DPEP1, DPEP2, DPEP3, DPP10, DPP4, DPP8, DPP9, DSTYK, DYRK1A, DYRK1B, DYRK2, DYRK3, DYRK4, EEF2K, EGFR, EGR2, EIF2AK1, EIF2AK2, EIF2AK3, EIF2AK4, ENPP3, ERN1, ERN2, ETFB, FADD, FAP, FAS, FASLG, FEN1, FKBP8, FLT3LG, GAK, GDNF, GFM1, GGT1, GGT7, GGTLC1, GGTLC2, GLRX, GPD1, GPX4, GPX5, GRK1, GRK2, GRK3, GRK4, GRK5, GRK6, GRK7, GRPEL2, GSK3A, GSK3B, GSR, HASPIN, HAT1, HDAC1, HDAC2, HDAC3, HDAC4, HIF1A, HIPK1, HIPK2, HIPK3, HIPK4, HSD3B1, HSP90AA1, HSPD1, HUNK, IDH1, IFNA17, IFNA6, IFNA8, IFNAR2, IFNB1, IFNG, IFNL1, IFNL2, IFNL3, IKBKB, IKBKE, IL10, IL12B, IL19, IL22, IL24, IL26, IL6, ILK, IRAK1, IRAK2, IRAK3, IRAK4, ISCU, JUP, KALRN, KARS1, KATNB1, KIF1A, KIF3A, KIF3B, KIF3C, KLC3, KPNB1, KSR1, KSR2, LATS1, LATS2, LDHA, LIMK1, LIMK2, LMTK1, LMTK2, LMTK3, LOC102724197, LRRK1, LRRK2, MAK, MAP2K1, MAP2K2, MAP2K3, MAP2K4, MAP2K5, MAP2K6, MAP2K7, MAP3K1, MAP3K10, MAP3K11, MAP3K12, MAP3K13, MAP3K14, MAP3K15, MAP3K19, MAP3K2, MAP3K20, MAP3K3, MAP3K4, MAP3K5, MAP3K6, MAP3K7, MAP3K8, MAP3K9, MAP4K1, MAP4K2, MAP4K3, MAP4K4, MAP4K5, MAPK1, MAPK10, MAPK11, MAPK12, MAPK13, MAPK14, MAPK15, MAPK3, MAPK4, MAPK6, MAPK7, MAPK8, MAPK9, MAPKAPK2, MAPKAPK3, MAPKAPK5, MAPRE2, MAPRE3, MAPT, MARK1, MARK2, MARK3, MARK4, MAST1, MAST2, MAST3, MAST4, MASTL, MCTP1, MCTP2, MDH2, MEF2A, MEF2D, MELK, MINK1, MKNK1, MKNK2, MOS, MT3, MYLK3, MYLK4, MYO3B, NDUFA1, NEFH, NEFL, NEFM, NEK1, NEK10, NEK11, NEK2, NEK3, NEK4, NEK5, NEK6, NEK7, NEK8, NEK9, NELL2, NFATC1, NFKBIA, NFS1, NLK, NME1-NME2, NME3, NOS1, NR4A1, NRK, NUAK1, NUAK2, OBSCN, OPA1, OSM, OXSR1, PAK1, PAK2, PAK3, PAK4, PAK5, PAK6, PASK, PBK, PDIK1L, PDPK1, PGK1, PHKG1, PHKG2, PHYH, PIK3C2A, PIK3C2B, PIK3C2G, PIK3R4, PIM1, PIM2, PIM3, PINK1, PKMYT1, PKN1, PKN2, PKN3, PLK1, PLK2, PLK3, PLK4, PLK5, PNCK, PPP3CA, PPP3CB, PPP3CC, PRDX1, PRDX2, PRDX3, PRDX4, PRDX5, PRDX6, PREP, PREPL, PRKAA1, PRKAA2, PRKACA, PRKACB, PRKACG, PRKCA, PRKCB, PRKCD, PRKCE, PRKCG, PRKCH, PRKCI, PRKCQ, PRKCZ, PRKD1, PRKD2, PRKD3, PRKDC, PRKG1, PRKG2, PRKX, PRP4K, PRPH, PSKH1, PSKH2, PSMB8, PSMB9, PTEN, PTK6, RAB3A, RABAC1, RAF1, RAP1GDS1, RASGRP1, RASGRP2, RCAN1, RCAN2, RGS4, RIMS1, RIOK1, RIOK2, RIOK3, RIPK1, RIPK2, RIPK3, RIPK4, RNF19A, ROCK1, ROCK2, RPH3A, RPS6KA1, RPS6KA2, RPS6KA3, RPS6KA4, RPS6KA5, RPS6KA6, RPS6KB1, RPS6KB2, RPS6KC1, RPS6KL1, RSKR, S100B, SBK1, SBK2, SET, SGK1, SGK2, SGK3, SIK1, SIK2, SIK3, SIN3A, SLC1A3, SLK, SMC3, SMG1, SNAP23, SNAP25, SNRK, SOD2, SOD3, SP1, SPEG, SPTA1, SPTAN1, SRC, SRPK1, SRPK2, SRPK3, STK10, STK11, STK16, STK17A, STK17B, STK24, STK25, STK26, STK3, STK31, STK32A, STK32B, STK32C, STK33, STK35, STK36, STK38, STK38L, STK39, STK4, STK40, STX1A, STX1B, STX2, STX3, STX4, STXBP1, STXBP2, STXBP3, SYT1, SYT2, SYT5, SYTL4, TAOK1, TAOK2, TAOK3, TBK1, TESK1, TESK2, TGFB2, TGFBR1, TGFBR2, TLK1, TLK2, TNIK, TNNI3K, TP53RK, TPI1, TRIO, TRPM6, TRPM7, TSSK2, TSSK3, TSSK4, TSSK6, TTBK1, TTBK2, TTK, TXN, TXNDC2, UHMK1, ULK1, ULK2, ULK3, ULK4, UNC13B, UNC13C, UNC13D, UQCRFS1, UQCRQ, VAMP2, VCP, VEGFA, VRK1, VRK2, VRK3, VWF, WEE1, WEE2, WNK1, WNK2, WNK3, WNK4, XDH, YWHAQ

Column: pone.0181642.s006.xlsx-Sheet2-Unnamed_14; pone.0181642.s006.xlsx-Sheet2-Unnamed_16
Genes (34): ACVR1, AKT1, ALPK3, ANG, APC, BMPR1B, BRAF, CDC42BPA, CDC42BPB, CHUK, CTNNB1, GRK3, GSK3A, GSK3B, IKBKB, ILK, IRAK1, MAP2K1, MAP2K3, MAP2K4, MAP2K6, MAPKAPK5, MKNK1, PRKCA, PRKCE, RAF1, RIPK1, ROCK1, ROCK2, SRC, SYT1, TP53RK, TTBK2, WEE2

Column: pone.0181642.s006.xlsx-Sheet2-Unnamed_17
Genes (225): ABL1, ACVR1, ACVR1C, ACVR2A, ACVRL1, ADAMTS5, AGT, AKT1, ARAF, AXL, BLK, BLNK, BMPR1B, BRAF, BTK, BUB1, CBL, CBLB, CCL4, CD19, CD2, CD22, CD247, CD3D, CD3E, CD3G, CD4, CD5, CD69, CD72, CD79A, CD79B, CD8A, CD8B, CDC42BPB, CDK11B, CHEK1, CHUK, CLK3, CRKL, CSF2RB, CSF3R, CSK, CXCL12, CXCR4, DBNL, DDR2, DOK1, DYRK2, DYRK4, EEF2K, EGF, EGFR, EPHA2, EPHA5, EPHA8, EPHB4, EPOR, ERBB2, ERBB3, ERBB4, FASLG, FCER1A, FCER1G, FCGR1A, FCGR2A, FCGR2B, FCGR3B, FES, FGFR4, FGR, FYB1, FYN, GAB2, GRAP2, GRB2, HCK, HCLS1, HNRNPU, ICAM2, ICAM3, IFNG, IGF1R, IGF2R, IKBKB, IKBKE, IL10, IL12B, IL15, IL15RA, IL2, IL2RB, IL4, IL6, ILK, INPP5D, INSR, IRAK1, IRAK2, IRS1, ITGA2, ITGA2B, ITGA5, ITGAL, ITGAM, ITGB2, JAK1, JAK2, JAK3, JUN, KIT, KITLG, LAT, LATS1, LATS2, LAX1, LCK, LCP1, LCP2, LMTK2, LMTK3, LTK, LYN, MAP2K1, MAP2K3, MAP2K4, MAP2K6, MAP3K1, MAP3K10, MAP3K13, MAP3K14, MAP3K15, MAP3K6, MAP4K1, MAPK1, MAPK12, MAPK14, MAPK3, MAPK4, MAPK7, MATK, MERTK, MET, MS4A2, MSN, MUSK, NEK1, NLK, NTRK3, OBSCN, PAG1, PAK6, PDGFRB, PIK3AP1, PIK3R1, PIK3R2, PIK3R3, PKDCC, PLCG1, PLCG2, PLK4, PMCH, POU2AF1, PRAG1, PRKCA, PRKCB, PRKCD, PRKCE, PRKCQ, PRKD1, PRKD3, PRKX, PTGS2, PTK2, PTK2B, PTPN6, PTPRC, PTPRZ1, PXN, RAC1, RAC2, RAF1, RAG2, RASA1, RET, ROCK1, ROS1, RPS6KA1, RPS6KA2, RYK, SELPLG, SH2B2, SH2B3, SH3BP2, SHC1, SHC2, SIK1, SIT1, SLA, SLA2, SNCA, SRC, STAP2, STAT1, STAT3, STAT4, STAT5A, STAT6, STK24, TLR4, TNF, TNFSF11, TNK1, TP53RK, TRAF6, TYK2, TYROBP, VAV1, VAV2, VAV3, VWF, WAS, WEE2, YES1, ZAP70
